Paper: PMC8582557
Gene lists read by software from the paper's tables and supplementary files (Rummagene). Names were converted to human gene symbols, whatever the organism studied; row order is not kept.

Column: cancers-13-05382.nxml--Gene_Symbol
Caption: 1.4, that had a smaller p value for the overall effect are shown in **Table 5**  Overview of prognostic gene signatures in stromal cell and EMEC subtypes. HR, hazard ratio; CI, confidence interval; DE, differential expression; Up (down), up- (down-) regulated in the TMEsubtype-H compared with TMEsubtype-M and TMEsubtype-LFERMT2SGCEPPP1R14ALAMC1MYL9TPM2TAGLNAKAP12KCNQ1SURF6AGMATMRPS2
Genes (12): AGMAT, AKAP12, FERMT2, KCNQ1, LAMC1, MRPS2, MYL9, PPP1R14A, SGCE, SURF6, TAGLN, TPM2
